Source: Rummagene, which extracts columns of genes from supplementary tables. Genes are given as human symbols even where the study used another organism, and not in the table's order.

Genes (5): PTGER1, PTGER2, PTGER3, PTGER4, RPS18
Column: LARY-135-S1-s002.docx-0-Primer

Paper: PMC11903372
